Paper: PMC8394701
Gene lists read by software from the paper's tables and supplementary files (Rummagene). Names were converted to human gene symbols, whatever the organism studied; row order is not kept.

Column: v1.xml-Table_2-Genetic_alteration_n
Genes (15): PTEN, TP53, CDK4, PDGFRA, RB1, IDH1, ATRX, SETD2, EGFR, PIK3CA, SOX2, PIK3R1, MDM4, MDM2, NF1
